Source: Rummagene, which extracts columns of genes from supplementary tables. Genes are given as human symbols even where the study used another organism, and not in the table's order.

Genes (55): AASS DHX38 GCDH RBM4B AFF1 GABPB1 IFI30 NCOA3 CYB561A3 EHBP1L1 KLHL5 TNFAIP3 NEIL1 CCDC146 IGSF10 TLE1 PPIF MORN1 NR4A2 RALGPS1 FAM50A NR4A3 S100A4 PKM CPSF6 AFF3 NASP ERO1B NREP SERPINA1 BLNK RAD51B LEF1 ASAP2 CC2D1A NUP153 PAG1 THBS1 B3GNT5 ZSCAN10 CD44 TMBIM6 ANK3 DAGLB ASXL1 FRAS1 PPP1R15A PIAS2 ZNF76 FN1 SESTD1 PRG4 MARCHF1 SNX20 ICA1
Column: 1755-8794-3-30.nxml--Gene_Locus
Caption: CD**3**  ncRNAs with significantly altered CD34+ expression in MDS-RARS patients in relation to healthy individualsDown-regulation in MDS-RARSNEIL1BLNKKLHL5LEF1GABPB1TLE1TNFAIP3IGSF10CPSF6MORN1ASAP2ST7OT1NASPPIAS2NUP153ZNF76ERO1LBASXL1C5orf13PRG4AFF1PAG1LOC441242AASSGCDHSNORA71BAFF3RBM4BUp-regulation in MDS-RARSNR4A3NR4A2CCDC146MARCH1.THBS1FN1RALGPS1SERPINA1EHBP1L1PPIFANK3ZSCAN10B3GNT5CYBASC3IFI30DHX38FAM50ASESTD1CC2D1ASNX20ICA1NCOA3FRAS1TMBIM6CD44PPP1R15APKM2RP5-1022P6.2DAGLBETARAD51L1S100A4

Paper: PMC2914047
